Paper: PMC4350857
Gene lists read by software from the paper's tables and supplementary files (Rummagene). Names were converted to human gene symbols, whatever the organism studied; row order is not kept.

Column: 12943_2015_318_MOESM2_ESM.xlsx-Sheet1-GeneSymbol
Genes (121): XPR1 SVBP CHAC1 PDE4DIP LIMS2 RPL10 MAP9 ABCA9 SHQ1 ARL14EP NOL6 PEX10 TCEA1 FKBP1A ZCCHC10 PAQR9 ENTPD1 PKMYT1 SOS1 ARRB2 DPEP3 NGF PROSER2 SNX6 ITPR2 ORC5 RPN1 IFIT2 FNTA CHMP4B PRODH2 CLU PMF1 RMP64 A1BG FAM178B GSDMB LRPPRC HRH1 FREY1 ZYX OR1K1 PRKD3 TAS1R3 AMZ2 ARHGAP23 PCSK4 TMEM243 ACOT8 MYBL2 KIF13A EIF1AY MATN2 SNAP47 ARSJ PEX39 RPS4X IQSEC1 TANK NFATC2 SENP3 XPO7 UBE2W CTNNBL1 MS4A18 ZNF703 DEPDC1 NPHP4 MRPL3 RHOBTB3 TET2 DXO TMEM185B NANOS3 PHIP LONRF2 ARHGAP19 GGCX GPATCH2 TPRG1L FAM131A EEF1A1 LHFPL2 NT5C2 SP8 ZC3H14 PCBP4 LOC400499 OGT INTS12 ZNF547 ARSB IMMP2L USE1 MORN4 GIGYF1 ARHGDIG ARSH KRTAP10-12 SERINC4 SMPD4 PYCR1 BACE1 H2AZ1 VSTM2A SLBP HGS PTGFR PLEKHA5 STRA6 EPPK1 FN1 ELOC TTLL5 AP1S2 SKA2 CEND1 NINL MAGED2 SPACA3 ACTN1
